Source: Rummagene, which extracts columns of genes from supplementary tables. Genes are given as human symbols even where the study used another organism, and not in the table's order.

Genes (110): A1BG A2M AGT AHSG ALB AMBP APCS APOA1 APOA2 APOA4 APOC1 APOC2 APOC3 APOD APOE APOF APOH APOL1 APOM AZGP1 B2M BLVRB BRD4 C1S C3 C5 C8A C9 CALD1 CAVIN2 CCL14 CD14 CD99 CFD CFHR1 CFHR2 CLEC3B COL1A1 COMP DEFA1 DEFA3 ECM1 F13A1 F2 F5 FAH FGA FHOD1 FLG FN1 GC HBA1 HBB HBD HGFAC HP HPR HPSE HPX HRG HSP90B1 IGF1 IGFBP2 IGFBP3 INS ITIH4 JCHAIN JUP KNG1 KRT1 KRT10 KRT14 KRT31 KRT34 KRT5 KRT9 LGALS3BP LRG1 LYZ NEB ORM1 ORM2 PF4 PF4V1 PGLYRP2 PLG PPBP PRG4 RBP4 RNGTT S100A7 SAA1 SAA2 SERPINA1 SERPINC1 SERPINF2 SERPING1 SFTPB TAGLN2 TF TIMP2 TLN1 TREML1 TTR TUBA1B UBA52 UBB UBC VTN ZYX
Column: LIV-45-0-s001.docx-6-Gene

Genes (117): A1BG A2M AGT AHSG ALB AMBP APCS APOA1 APOA2 APOA4 APOB APOC1 APOC2 APOC3 APOD APOE APOF APOH APOL1 APOM AZGP1 B2M BLVRB BRD4 C1S C2 C3 C5 C8A C9 CALD1 CAVIN2 CCL14 CFD CFHR1 CFHR2 CLEC3B CLU COMP CROCC DEFA1 DEFA3 ECM1 F13A1 F2 F5 FAH FGA FHOD1 FLG FN1 GC HBA1 HBB HBD HGFAC HP HPR HPSE HPX HRG HSP90B1 IGF1 IGFBP2 IGFBP3 INS ITIH4 JCHAIN KNG1 KRT1 KRT10 KRT14 KRT31 KRT34 KRT5 KRT85 KRT9 LGALS3BP LOC102723407 LRG1 LTBP1 LYZ NEB ORM1 ORM2 PDLIM1 PF4 PF4V1 PGLYRP2 PLG PPBP PRG4 RARRES2 RBP4 RNGTT S100A7 SAA1 SAA2 SERPINA1 SERPINC1 SERPINF2 SERPING1 SFTPB TAGLN2 TF TIMP2 TLN1 TREML1 TTR TUBA1B TUBB1 TUT4 UBA52 UBB UBC VTN ZYX
Column: LIV-45-0-s001.docx-7-Gene

Genes (37): ACTB ACTG1 AHSG APOA1 APOA2 APOA4 APOB APOC1 APOC2 APOC3 APOC4 APOE APOF APOL1 CCP110 CFHR1 ECM1 F13A1 FN1 IGF2R INS ITIH4 KNG1 LARP1 MAMDC4 NETO1 PON1 PRG4 QSOX1 ROCK2 SERPINA1 SPEN SPTBN1 SRGN THRB TLN1 ZYX
Column: LIV-45-0-s001.docx-8-Gene

Paper: PMC11740006
